Paper: PMC11911449
Source: Rummagene, which extracts columns of genes from supplementary tables. Genes are given as human symbols even where the study used another organism, and not in the table's order.

Column: 41598_2024_84361_MOESM1_ESM.docx-0-Gene_1
Genes (5): RPS7, RPL32, RPS18, RPS17, RPL8

Column: 41598_2024_84361_MOESM2_ESM.docx-0-Gene; 41598_2024_84361_MOESM3_ESM.docx-0-Gene
Genes (6): GAPDH, RPS7, RPL8, RPS17, RPL32, RPS18
